Gene lists read by software from the paper's tables and supplementary files (Rummagene). Names were converted to human gene symbols, whatever the organism studied; row order is not kept.

Genes (13): ALKBH5 FTO HNRNPC METTL14 METTL3 RBM15 VIRMA WTAP YTHDC1 YTHDC2 YTHDF1 YTHDF2 ZC3H13
Column: 12967_2021_2981_MOESM2_ESM.xlsx-Table_S5-Table_S5_The_13_m6A_RNA_methylation_regulators_in_the_merged_data_set; 12967_2021_2981_MOESM2_ESM.xlsx-Table_S6-Table_S6_The_differentially_expressed_analysis_of_the_13_m6A_RNA_methylation_regulators_between_MS_patients_and_non-MS_controls
Caption: depicting this study is presented in Fig. 1. Details relating to the E-MTAB-69 and E-MTAB-**2**  Additional file 2: Table S4. The merged gene expression matrix from E-MTAB-69 and E-MTAB-2374 via batch-normalization. Table S5. The 13 m6A RNA methylation regulators in the merged data set. Table S6. The differentially expressed analysis of the 13 m6A RNA methylation regulators between MS patients and non-MS controls. Table S7. Identification of differentially expressed genes (DEGs) between MS patients and non-MS controls. Table S8. The gene ontology (GO) analysis of the DEGs. Table S9. The gene ontology (GO) analysis of the 13 m6A RNA methylation regulators. Table S10. The Kyoto Encyclopedia of Genes and Genomes (KEGG) pathways of the DEGs. Table S11. The clinical characteristic in the training set (n = 41)

Paper: PMC8296732
